Paper: PMC11148232
Gene lists read by software from the paper's tables and supplementary files (Rummagene). Names were converted to human gene symbols, whatever the organism studied; row order is not kept.

Column: fendo-15-1365738.nxml-Table_2-Gene
Genes (8): ADD1, GCK, SULF1, IL6, TIMP3, PANX1, SERPINA3, CUL7
